Paper: PMC4695397
Source: Rummagene, which extracts columns of genes from supplementary tables. Genes are given as human symbols even where the study used another organism, and not in the table's order.

Column: v1.xml-Table_1-Unnamed_0
Genes (10): F11, F5, F2, F7, F8, F3, F9, ATP5PF, F12, F10
